Paper: PMC11149872
Gene lists read by software from the paper's tables and supplementary files (Rummagene). Names were converted to human gene symbols, whatever the organism studied; row order is not kept.

Column: pbio.3002641.s004.docx-0-Gene
Genes (30): DHCR7, HADH, PITPNA, ACADL, SOAT1, LPCAT3, HADHA, CRAT, SLC25A10, DBI, SGPL1, EPHX1, AGPAT3, AGPAT5, HSD17B12, ERLIN2, PTK2, SLC27A4, ACOT9, ERLIN1, HSPA8, HINT1, AGPAT4, SOD1, HMGCL, PAF1, PI4KA, CPT1A, ACAD9, FDPS

Column: pbio.3002641.s005.xlsx-Figure_3-e_FA_sensing_related_protein_expression_in_P-SILAC_experiment
Genes (21): PTK2, ACADL, EPHX1, AGPAT3, DHCR7, ACOT9, HSD17B12, SLC27A4, SGPL1, CRAT, LPCAT3, HADHA, SLC25A10, SOAT1, PI4KA, ERLIN1, GPAT4, ERLIN2, CPT1A, ACAD9, AGPAT4
